Paper: PMC1526575
Gene lists read by software from the paper's tables and supplementary files (Rummagene). Names were converted to human gene symbols, whatever the organism studied; row order is not kept.

Column: ar1849.nxml--Gene
Caption: of seven of the nine SNPs were similar in RA patients and controls (Table **2**)  Allele frequencies of the nine regulatory single nucleotide polymorphisms in extracellular matrix proteasesMMP1MMP2MMP3MMP7MMP9MMP13PLATPAI-1
Genes (8): MMP9 PLAT MMP13 SERPINE1 MMP2 MMP1 MMP3 MMP7
